Source: Rummagene, which extracts columns of genes from supplementary tables. Genes are given as human symbols even where the study used another organism, and not in the table's order.

Genes (15): ANXA2, ATP1B1, CRTAC1, FABP3, NEFH, NEFL, NEFM, PRPH, RAB13, RBPMS, SLC17A6, SPARCL1, STMN2, TMSB10, VSNL1
Column: fnins-11-00521.nxml--Gene_name
Caption: expression was undertaken in silico and the lead candidate was investigated in vivo (Figure **1**)  List of putative ganglion cell promotersNEFHNEFMNEFLVSNL1SPARCL1SLC17A6TMSB10ANXA2STMN2PRPH1CRTAC1RBPMSRAB13ATP1B1FABP3

Paper: PMC5613148
